Paper: PMC7500163
Source: Rummagene, which extracts columns of genes from supplementary tables. Genes are given as human symbols even where the study used another organism, and not in the table's order.

Column: main.nxml--Genes
Caption: finger (ENSG00000015171) and apolipoprotein B mRNA editing enzyme (ENSG00000179750) were found in infected cells (**Table 1**)  List of top 10 up and down regulated genes in SARS-CoV-2 infected NHBE cell linesENSG00000121858ENSG00000075624ENSG00000142192ENSG00000162772ENSG00000141367ENSG00000078142ENSG00000125538ENSG00000108599ENSG00000179750ENSG00000015171ENSG00000157601ENSG00000105372ENSG00000100979ENSG00000170581ENSG00000160014ENSG00000165949ENSG00000080503ENSG00000090339ENSG00000145901ENSG00000160710ENSG00000135018
Genes (21): ACTB, ADAR, AKAP10, APOBEC3B, APP, ATF3, CALM3, CLTC, ICAM1, IFI27, IL1B, MX1, PIK3C3, PLTP, RPS19, SMARCA2, STAT2, TNFSF10, TNIP1, UBQLN1, ZMYND11

Column: mmc1.xlsx-Table-S5-Differetial_gene_expression_of_innate_immune_genes_between_mock_and_infected_samples
Caption: expression count (TPM) of alleles with respective to human cell line were given in **Supplementary File 1**  The following are the supplementary data related to this article.Supplementary File 1(Table S1–S6): Meta data used for transcriptome, gene expression analysis of MHC gene and alleles, and innate immune system genes
Genes (164): ACTB, ACTG1, ADAM10, ADAR, ADRB2, AKAP10, ANXA1, ANXA2, AP3B1, APOBEC3B, APOBEC3C, APP, AQP3, ARF6, ATF3, ATF4, AXL, B2M, BIRC3, C3, CALM3, CASP8, CAV1, CD55, CDC42, CDK9, CFB, CFL1, CFLAR, CLTC, CTSD, CTSH, CXCL14, CXCL2, CXCL8, DAB2IP, DDX3X, DDX41, DICER1, DUSP1, DUSP10, DUSP4, EDN1, EIF2AK2, EIF4E, ELMOD2, ERAP1, ERBIN, F2R, FOXO1, GAB1, GAS6, GRN, GSK3B, GSTP1, HBEGF, HLA-B, HLA-C, HMGB1, HMGB3, HNRNPL, HSP90AA1, HSP90B1, ICAM1, IFI27, IFI6, IFIT2, IFITM1, IFITM3, IL1A, IL1B, IL32, INPP5D, IRAK2, IRAK3, IRF9, IRS1, ITGAV, ITGB1, ITPR3, KHSRP, KITLG, KPNA1, LCN2, LPCAT2, LTBR, MARCHF5, MDM2, MICA, MMP9, MX1, MYO10, NAMPT, NFE2L2, NFIL3, NFKB2, NFKBIA, NFKBIZ, OAS1, OAS2, OAS3, OPTN, OTUB2, OTULIN, PAK1, PDGFB, PGLYRP4, PIK3C3, PIK3R1, PLAUR, PLK1, PLTP, PRKAR1A, PRKAR2A, PRKCSH, PRMT1, PTAFR, PTEN, PTGES, PTGS2, PTMA, REL, RPS19, RPS27A, RPS6KA4, RPS6KA5, S100A8, S100A9, SAA1, SDC4, SHC1, SMAD3, SMARCA2, SOCS3, SQSTM1, STAT1, STAT2, TGFB1, THBS1, TNF, TNFAIP3, TNFSF10, TNIP1, TP53, TPT1, TRIM14, TRIM21, TRIM22, TRIM25, TRIM6, TRIM8, TUFM, UBB, UBE2D2, UBE2L6, UBQLN1, VEGFA, VEGFC, VNN1, WASF2, XDH, XRCC5, ZC3H12A, ZMYND11

Column: mmc1.xlsx-Table-S5-Unnamed_7; mmc1.xlsx-Table-S6-Description_of_nature_of_innate_immune_system_genes
Genes (163): ACTB, ACTG1, ADAM10, ADAR, ADRB2, AKAP10, ANXA1, ANXA2, AP3B1, APOBEC3B, APOBEC3C, APP, AQP3, ARF6, ATF3, ATF4, AXL, B2M, BIRC3, C3, CALM3, CASP8, CAV1, CD55, CDC42, CDK9, CFB, CFL1, CFLAR, CLTC, CTSD, CTSH, CXCL14, CXCL2, CXCL8, DAB2IP, DDX3X, DDX41, DICER1, DUSP1, DUSP10, DUSP4, EDN1, EIF2AK2, EIF4E, ELMOD2, ERAP1, ERBIN, F2R, FOXO1, GAB1, GAS6, GRN, GSK3B, GSTP1, HBEGF, HLA-B, HLA-C, HMGB1, HMGB3, HNRNPL, HSP90AA1, HSP90B1, ICAM1, IFI27, IFI6, IFIT2, IFITM1, IFITM3, IL1A, IL1B, IL32, INPP5D, IRAK2, IRAK3, IRF9, IRS1, ITGAV, ITGB1, ITPR3, KHSRP, KITLG, KPNA1, LCN2, LPCAT2, LTBR, MDM2, MICA, MMP9, MX1, MYO10, NAMPT, NFE2L2, NFIL3, NFKB2, NFKBIA, NFKBIZ, OAS1, OAS2, OAS3, OPTN, OTUB2, OTULIN, PAK1, PDGFB, PGLYRP4, PIK3C3, PIK3R1, PLAUR, PLK1, PLTP, PRKAR1A, PRKAR2A, PRKCSH, PRMT1, PTAFR, PTEN, PTGES, PTGS2, PTMA, REL, RPS19, RPS27A, RPS6KA4, RPS6KA5, S100A8, S100A9, SAA1, SDC4, SHC1, SMAD3, SMARCA2, SOCS3, SQSTM1, STAT1, STAT2, TGFB1, THBS1, TNF, TNFAIP3, TNFSF10, TNIP1, TP53, TPT1, TRIM14, TRIM21, TRIM22, TRIM25, TRIM6, TRIM8, TUFM, UBB, UBE2D2, UBE2L6, UBQLN1, VEGFA, VEGFC, VNN1, WASF2, XDH, XRCC5, ZC3H12A, ZMYND11
